Paper: PMC9270563
Source: Rummagene, which extracts columns of genes from supplementary tables. Genes are given as human symbols even where the study used another organism, and not in the table's order.

Column: main.nxml--Gene
Caption: variants was judged as previously reported (Zou, 2019). The following heterozygous variants were detected (**Table 1**)  The heterozygous gene variants detected in a patient with unilateral sporadic Meniere's diseaseMEFVIRF8ADAPEPDNBASCSF2RBHPS6IL2RBIL12RB1IL17RCLIG1RAG1SLX4
Genes (13): IL2RB, ADA, NBAS, PEPD, LIG1, IL17RC, HPS6, IRF8, RAG1, IL12RB1, MEFV, SLX4, CSF2RB

Column: mmc1.docx-0-Cytokines_Chemokines
Caption: Multimedia component 1
Genes (18): LIF, CCL2, IL4, IL17A, IL9, MIF, TNFSF10, CSF1, CXCL9, CCL5, HGF, CXCL12, IL16, IL13, CXCL8, KITLG, CCL27, IL18
